Paper: PMC10662829
Source: Rummagene, which extracts columns of genes from supplementary tables. Genes are given as human symbols even where the study used another organism, and not in the table's order.

Column: medi-102-e34377.nxml--Characteristic
Caption: OR and 95% CI of the subjects at the multivariate level. SNAP25 (OR = 0.02**4**)  Multivariate logistic regression analysis of eosinophilic gastritis and its influenceORSexAgeCPESSTPCSK2SNAP25SYT4
Genes (5): CPE, PCSK2, SNAP25, SST, SYT4
